Paper: PMC12097035
Gene lists read by software from the paper's tables and supplementary files (Rummagene). Names were converted to human gene symbols, whatever the organism studied; row order is not kept.

Column: ADVS-12-2414823-s001.pdf-0-Unnamed_0
Genes (9): EHF, FOXJ3, GATA3, HOXB8, MAX, NRF1, PBX1, SOX21, TBX5
